Paper: PMC10311781
Gene lists read by software from the paper's tables and supplementary files (Rummagene). Names were converted to human gene symbols, whatever the organism studied; row order is not kept.

Column: 12967_2023_4270_MOESM1_ESM.docx-0-Promotor_of_gene
Caption: The specific primer sequences are listed in Additional file **1**  Additional file 1 : Table S1. Primer sequences used for qRT-PCR analysis
Genes (6): IL6 CD86 IL10 CD163 MRC1 CCL2
